Paper: PMC7481269
Source: Rummagene, which extracts columns of genes from supplementary tables. Genes are given as human symbols even where the study used another organism, and not in the table's order.

Column: rru-12-357.nxml--Variables
Caption: The correlation between WC and semen parameters and sex hormones was also assessed (Tables 4–**5**)  Hormones Analysis Results in the Different WC Groups (n=119)WC<102 cm (n=74)LHFSHSHBGPRLLeptinEstradiolTT/E2 ratio
Genes (5): PRL, TBXT, SHBG, PLOD1, BRD2
